Paper: PMC5010673
Gene lists read by software from the paper's tables and supplementary files (Rummagene). Names were converted to human gene symbols, whatever the organism studied; row order is not kept.

Column: 13071_2016_Article_1770.nxml--Gene_symbol
Caption: depicted in Fig. 2. Gene description and gene expression levels are shown in Table **1**  Expression in NC of molecules involved in Wnt signaling pathway. Gene expression level determined by RT2 Profiler PCR Arrays is given as 2−∆CT, and by competitive microarray approach as a fold change, increase or decrease (↓) in relation to C2C12 myoblasts and myotubes. Data analysis was performed as described under Methods sectionAPCAXIN1BCL9BTRCCTNNBIP1CCND1CCND2CCND3CSNK1A1CSNK1DCSNK2A1CTBP1CTBP2CTNNB1DAAM1DVL1DVL2EP300FOSFOSBFOSL1FRZBFZD1FZD2FZD3FZD4FZD5FZD6FZD7FZD8GSK3BJUNJUNDKREMEN1LEF1LRP5LRP6MAP3K1MAP3K4MAPK10MYCNKD1NLKPPP2CAPPP2R1APPP2R5DPRKCB1PRKCEPRKCQPRKCZPYGO1RHOUSENP2SFRP1SFRP2SFRP4TCF3TCF7TLE1TLE2VEGFCWIF1WISP1WNT1WNT11WNT16WNT2WNT2BWNT3WNT3AWNT4WNT5AWNT5BWNT6WNT9A
Genes (75): APC AXIN1 BCL9 BTRC CCN4 CCND1 CCND2 CCND3 CSNK1A1 CSNK1D CSNK2A1 CTBP1 CTBP2 CTNNB1 CTNNBIP1 DAAM1 DVL1 DVL2 EP300 FOS FOSB FOSL1 FRZB FZD1 FZD2 FZD3 FZD4 FZD5 FZD6 FZD7 FZD8 GSK3B JUN JUND KREMEN1 LEF1 LRP5 LRP6 MAP3K1 MAP3K4 MAPK10 MYC NKD1 NLK PPP2CA PPP2R1A PPP2R5D PRKCB PRKCE PRKCQ PRKCZ PYGO1 RHOU SENP2 SFRP1 SFRP2 SFRP4 TCF3 TCF7 TLE1 TLE2 VEGFC WIF1 WNT1 WNT11 WNT16 WNT2 WNT2B WNT3 WNT3A WNT4 WNT5A WNT5B WNT6 WNT9A
